Paper: PMC13017801
Gene lists read by software from the paper's tables and supplementary files (Rummagene). Names were converted to human gene symbols, whatever the organism studied; row order is not kept.

Column: supplementary_tables_bbag129.xlsx-S1-Supplementary_Table_S1_Complete_List_of_Differentially_Expressed_Genes_Fresh_Airway_Epithelium
Genes (2462): A4GALT ABCA13 ABCA5 ABCC5 ABHD11 ABHD14B ABI2 ABRACL ACAA1 ACADVL ACAT2 ACBD3 ACBD5 ACBD6 ACIN1 ACP1 ACP2 ACSL4 ACTB ACTN4 ACYP2 ADAM15 ADAM17 ADAM28 ADAM9 ADAR ADD3 ADGB ADH1C ADH5 ADH7 ADI1 ADIPOR2 ADIRF ADK ADM ADORA2B ADPRS ADRM1 AEBP2 AFDN AFG3L2 AFTPH AGGF1 AGO2 AGPAT2 AGPAT3 AGR3 AGTRAP AHCY AHI1 AHNAK2 AHR AIMP2 AK2 AK7 AK9 AKAP11 AKAP12 AKAP14 AKAP9 AKIP1 AKIRIN2 AKR1A1 AKR1B1 AKR1B10 AKR1C1 AKR1C2 AKR1C3 AKR7A2 AKT1S1 ALCAM ALDH18A1 ALDH1A1 ALDH2 ALDH3A1 ALDH3A2 ALDH3B1 ALDH7A1 ALG3 ALKBH5 ALKBH7 ALOX15 AMD1 ANAPC11 ANAPC15 ANAPC16 ANG ANK3 ANKHD1 ANKIB1 ANKLE2 ANKMY2 ANKRA2 ANKRD12 ANKRD17 ANKRD26 ANKRD28 ANKRD35 ANKRD36 ANKRD36B ANKRD42 ANKRD66 ANKUB1 ANKZF1 ANP32B ANTKMT ANXA1 ANXA11 ANXA2 ANXA8 AOPEP AP1S1 AP2M1 AP2S1 AP3D1 APEX1 APOBEC3C APOD APOL1 APOL6 APPL2 APRT AQP5 AREG ARF5 ARF6 ARFGAP3 ARFGEF3 ARFIP1 ARG2 ARHGAP12 ARHGAP18 ARHGAP21 ARHGAP5 ARHGDIA ARHGDIB ARHGEF12 ARHGEF28 ARID4A ARID4B ARID5B ARL1 ARL13B ARL2 ARL4C ARL5B ARL6IP4 ARL8B ARMC3 ARMCX3 ARPC1A ARPC1B ARPC2 ARPC3 ARPC5L ARRDC1 ARRDC3 ARSD ASCC3 ASH1L ASL ASS1 ASXL2 ATAD1 ATF3 ATF7 ATF7IP ATF7IP2 ATG101 ATOX1 ATP1A1 ATP1B3 ATP2C1 ATP5F1A ATP5F1B ATP5F1C ATP5F1D ATP5F1E ATP5IF1 ATP5MC1 ATP5MC2 ATP5MC3 ATP5ME ATP5MF ATP5MG ATP5MJ ATP5MK ATP5PB ATP5PD ATP5PF ATP5PO ATP6V0B ATP6V0D1 ATP6V1F ATP8B1 ATRAID ATRX ATXN10 ATXN2 ATXN7L3B AURKAIP1 AVPI1 AZIN1 B3GNT7 B4GALT1 B9D2 BACE2 BACH1 BAD BAG1 BAG3 BAIAP2 BASP1 BAX BAZ1B BAZ2B BBLN BBX BCAM BCAP29 BCAP31 BCAR1 BCAS1 BCL10 BCL3 BCL7B BCL7C BDP1 BEX3 BEX4 BICDL2 BID BIK BIRC3 BIRC6 BLOC1S1 BLOC1S2 BLTP1 BLVRB BMS1 BNIP3L BOD1L1 BOLA3 BPGM BPHL BPIFA1 BPIFB1 BPNT2 BPTF BRCC3 BRD10 BRD3 BRI3 BRK1 BRWD1 BSG BTF3 BTG1 BTG3 BUB3 BUD23 BZW2 C11orf97 C12orf57 C14orf119 C15orf40 C16orf89 C19orf33 C19orf53 C1GALT1 C1QBP C1orf116 C21orf58 C22orf39 C3 C3orf52 C5orf15 C6orf132 CA12 CAB39 CALML4 CALU CAMSAP2 CAMTA1 CANX CAPG CAPN1 CAPN13 CAPN2 CAPSL CAPZB CARD19 CARHSP1 CASC3 CASP7 CASZ1 CAV2 CAVIN1 CAVIN2 CAVIN3 CBR1 CBR3 CBX6 CC2D2A CCDC124 CCDC125 CCDC146 CCDC160 CCDC167 CCDC17 CCDC170 CCDC180 CCDC181 CCDC30 CCDC34 CCDC39 CCDC40 CCDC57 CCDC66 CCDC69 CCDC82 CCDC85B CCDC88C CCDC91 CCL28 CCN2 CCNY CCP110 CCT4 CCT5 CCT7 CD2AP CD320 CD44 CD46 CD59 CD74 CD81 CD9 CD99 CDC123 CDC16 CDC37L1 CDC42BPA CDC42BPB CDC42EP1 CDC42EP4 CDC42SE1 CDH26 CDH3 CDHR3 CDHR4 CDK11A CDK11B CDK16 CDK2AP1 CDK4 CDK5RAP2 CDK6 CDK7 CDKN1A CDKN1B CDKN1C CDS1 CEBPB CEBPG CELSR1 CENPC CENPW CENPX CEP104 CEP15 CEP20 CEP290 CEP350 CEP89 CEP95 CERS6 CES1 CETN2 CFAP144 CFAP184 CFAP210 CFAP251 CFAP263 CFAP298 CFAP410 CFAP43 CFAP44 CFAP53 CFAP68 CFAP91 CFAP95 CFAP97 CFB CFH CFI CFL1 CHCHD10 CHCHD2 CHCHD5 CHD2 CHD3 CHD4 CHD6 CHD7 CHD8 CHD9 CHL1 CHLSN CHMP1B CHMP4B CHORDC1 CHRAC1 CHST6 CIAO2B CIMAP3 CINP CISD3 CITED2 CKLF CKMT1A CKMT1B CKS1B CKS2 CLCA2 CLCA4 CLDN10 CLDN12 CLDN4 CLDND1 CLEC2B CLIC1 CLIC6 CLIP1 CLMB CLMN CLN8 CLNS1A CLPP CLPTM1 CLTA CLTB CLTC CMC2 CMTM7 CNDP2 CNIH4 CNN2 CNN3 CNTRL COA3 COA6 COBLL1 COMMD1 COMMD4 COMT COMTD1 COPA COPE COPG1 COPS3 COPS5 COPS9 COQ4 CORO1B CORO1C CORO2A COX14 COX20 COX4I1 COX5A COX5B COX6A1 COX6B1 COX6C COX7A2 COX7A2L COX7B COX7C COX8A COXFA4 CP CPD CPEB4 CPNE2 CPSF2 CPSF6 CRACDL CRACR2B CRB3 CRCP CREB3L4 CREBRF CREG1 CRIP1 CROT CRTAP CS CSNK2B CSPP1 CSRP1 CSTA CSTB CTBS CTNNB1 CTNNBIP1 CTSD CTSS CTSZ CUTA CWC22 CWF19L2 CXADR CXCL14 CXCL6 CXCL8 CYB561 CYB5A CYBA CYC1 CYCS CYP20A1 CYP24A1 CYP2S1 CYP4B1 CYRIB CYSTM1 CZIB DALRD3 DAPK3 DAPL1 DAZAP1 DBI DBNL DCAF13 DCAF5 DCTN2 DCTN3 DCUN1D5 DCXR DDAH2 DDB2 DDIT4 DDOST DDRGK1 DDT DDX17 DDX23 DDX39A DDX49 DDX6 DECR1 DEDD2 DEF8 DEGS2 DEK DENND2C DERA DESI1 DGCR6L DGUOK DHRS3 DHRS4L2 DHRS7 DHX32 DHX40 DIAPH1 DIAPH2 DICER1 DIDO1 DLG1 DLG5 DLK2 DMAC1 DMAC2L DMD DNAAF1 DNAAF11 DNAAF6 DNAH10 DNAH11 DNAH12 DNAH3 DNAH5 DNAH6 DNAH7 DNAH9 DNAI1 DNAI2 DNAI3 DNAI4 DNAI7 DNAJA4 DNAJB4 DNAJC10 DNAJC19 DNAJC3 DNAJC4 DNAJC9 DNAL1 DNTTIP1 DPYSL3 DR1 DRAP1 DRC1 DRC11 DRC2 DRC3 DRC8 DRC9 DSC3 DSG3 DTHD1 DTWD1 DTYMK DUS1L DUSP1 DUSP14 DUSP2 DUSP23 DUSP4 DUSP6 DUT DYDC2 DYNC2H1 DYNC2I1 DYNC2LI1 DYNLRB2 DYNLT4 DYNLT5 DZIP1L DZIP3 E2F4 EBP EBPL ECH1 ECI1 ECPAS ECSIT ECT2L EDARADD EDEM3 EDN1 EEF1B2 EEF1D EEF1G EEIG1 EFCAB10 EFCAB14 EFEMP1 EFHB EFHC1 EFHC2 EFHD2 EFNA1 EFR3A EGR1 EHD1 EIF1AY EIF2A EIF2AK2 EIF2B5 EIF2S1 EIF3D EIF3E EIF3F EIF3G EIF3H EIF3I EIF3J EIF3K EIF3L EIF3M EIF4A1 EIF4E2 EIF4EBP1 EIF4G3 EIF5A EIF5AL1 EIF6 EIPR1 ELAPOR1 ELOB ELOC ELOVL1 EMB EMC6 EMD EMP1 EMP3 ENAH ENKUR ENO1 ENPP4 ENPP5 ENSA ENY2 EP300 EPB41L4A EPHA2 EPHX1 EPM2AIP1 EPN1 ERBB2 ERBIN ERCC1 ERCC3 ERG28 ERH ERI3 ERLEC1 ERLIN2 ESCO1 ETFA ETFB ETFRF1 ETHE1 ETNK1 ETV6 EVI5 EWSR1 EXOSC3 EXOSC4 EXOSC7 EXOSC8 EXPH5 FAABTP FAAP20 FABP5 FABP6 FAM114A1 FAM13A FAM161A FAM162A FAM174A FAM174C FAM184A FAM204A FAM216B FAM227A FAM3B FAM81B FAM89B FANK1 FAU FBL FBLIM1 FBXL5 FBXO11 FBXO2 FBXO8 FBXW7 FCF1 FDPS FDX1 FDXR FERMT1 FERMT2 FGFBP1 FGFR3 FH FHAD1 FHL2 FIBP FILIP1 FIS1 FKBP1A FKBP4 FKBP8 FMC1 FNBP1L FNBP4 FNDC3A FNDC3B FOLR1 FOS FOSB FOSL1 FOSL2 FOXC1 FOXJ1 FPGS FRMD4B FST FTH1 FTL FTSJ3 FUS FUT2 FXYD5 FZD3 FZD6 G3BP2 G6PD GADD45GIP1 GALNT3 GALNT6 GALNT7 GAMT GAPDH GAPVD1 GAS6 GATAD1 GBP1 GBP3 GCC2 GCHFR GCLC GCLM GCSH GDF15 GDI1 GET3 GFER GFM2 GFPT1 GGA1 GGCT GGH GHITM GIGYF2 GIPC1 GJB2 GJB3 GJB5 GK GK5 GLG1 GLIS3 GLRX GLRX2 GLRX3 GLTP GLUD1 GLYR1 GM2A GMCL1 GMNN GNA11 GNA15 GNAI3 GNAQ GNG5 GNPDA1 GNPTAB GNS GOLGA2 GOLGA4 GOLGA8A GOLGA8B GOLGB1 GOLIM4 GOLM1 GOLM2 GOLPH3 GOLPH3L GON7 GOT1 GOT2 GPAA1 GPATCH8 GPBP1L1 GPC1 GPI GPR87 GPRC5A GPX2 GPX8 GRAMD2B GRINA GRN GRPEL1 GRTP1 GSN GSR GSS GSTA4 GSTK1 GSTO1 GSTO2 GSTP1 GSTZ1 GTF2B GTF2F2 GTF2I GTF3A GTF3C6 GTPBP6 GTPBP8 GULP1 H1-10 H2AC18 H2AC25 H2AC6 H2AJ H2AZ1 H2AZ2 H2BC21 H2BC5 H4C3 HADHA HADHB HAUS1 HAUS4 HBP1 HCAR2 HCFC1R1 HDAC1 HDAC3 HDDC2 HEBP1 HEBP2 HERC2 HES4 HEXIM1 HEY1 HIGD2A HIKESHI HINT1 HINT2 HIPK1 HIPK2 HIPK3 HK1 HLA-C HLA-DMA HLA-DMB HLA-DPA1 HLA-DPB1 HLA-DQA1 HLA-DRA HLA-DRB1 HLA-DRB5 HMCES HMGA1 HMGB1 HMGB2 HMOX2 HNRNPA0 HNRNPA1 HNRNPA1L3 HNRNPAB HOATZ HOMER2 HOOK3 HPS1 HRAS HSBP1L1 HSD17B10 HSD17B8 HSPA1B HSPA2 HSPA5 HSPB1 HSPH1 HTATIP2 HUWE1 HYDIN IAH1 ICA1 ID2 IDH3B IDH3G IFI27L2 IFI6 IFITM1 IFITM2 IFNAR2 IFNGR1 IFRD2 IFT38 IFT46 IFT52 IFT54 IFT56 IFT57 IFT74 IFT80 IFT81 IFT88 IGBP1 IGF1R IGFBP3 IGFBP4 IGFBP6 IK IKBIP IL10RB IL13RA1 IL18 IL1R1 IL1RN IL20RA IL6ST ILF2 ILKAP IMMT IMP4 IMPA2 IMPDH2 ING1 INO80C INPP1 INSIG1 INSR INTS11 INTU IP6K2 IPO11 IQCB1 IQCE IQCK IQUB IRAK3 IRF1 IRF2 IRF2BPL IRF6 IRX2 IRX3 ISCU ISOC2 ISYNA1 ITCH ITGA6 ITGAE ITGB1BP1 ITGB3BP ITPA ITPKC ITSN2 IWS1 JKAMP JOSD1 JOSD2 JPT1 JPT2 JUN JUP KAT6A KAT6B KCMF1 KCNE3 KCTD12 KDM2A KDM5A KDM5B KDM6B KGD4 KHDC4 KIAA0232 KIDINS220 KIF13B KIF27 KIF2A KIF3A KIF3B KIFAP3 KLF2 KLF9 KLHL21 KLHL5 KMT2A KMT2C KMT2E KPNA2 KRCC1 KRIT1 KRR1 KRT10 KRT13 KRT15 KRT18 KRT19 KRT5 KRT6A KRT7 KRT8 KRTCAP2 KRTCAP3 KXD1 KYNU LAD1 LAGE3 LAMA3 LAMC2 LAMTOR1 LAMTOR2 LAMTOR4 LAMTOR5 LARP1B LARP4 LARP6 LASP1 LAYN LCA5 LCMT1 LDAF1 LDHA LDHB LDLR LDLRAD1 LEPROTL1 LETMD1 LGALS7 LGALS7B LGALS9 LHPP LIMCH1 LIMK2 LIPH LMBRD1 LMF2 LMNA LMO4 LMO7 LMTK3 LPCAT4 LPGAT1 LPP LRBA LRP11 LRPPRC LRRC23 LRRC42 LRRC46 LRRC49 LRRC8A LRRFIP2 LRRIQ1 LSG1 LSM2 LSM3 LSM4 LSM5 LSM7 LSM8 LSR LTA4H LTAP1 LTB4R LURAP1L LY6D LY6E LYAR LYPD3 LYPLAL1 LYRM4 LYRM7 LYZ LZTFL1 MACC1 MACF1 MACROD1 MAFF MAFG MAFK MAGED1 MAGOH MAL2 MALSU1 MANSC1 MAOA MAP1A MAP1B MAP1LC3A MAP2K2 MAP2K3 MAP3K19 MAP3K2 MAP3K8 MAP7 MAP7D1 MAP9 MAPK1IP1L MAPKAPK2 MARCKS MAST4 MAT2B MATR3 MAZ MB MBD2 MBNL2 MBTPS1 MCM3 MCRIP1 MCRIP2 MCUR1 MDFI MDH1 MDH1B MDH2 MECOM MED10 MED13L MED24 MED28 MED30 MEIS2 MESD METAP1 METTL26 METTL5 MFSD1 MFSD6 MGAT4B MGST1 MGST2 MGST3 MIA MIA2 MIA3 MIB2 MICOS10 MICOS13 MIDN MIF MINDY2 MIS18BP1 MISP MIX23 MKLN1 MLF1 MLF2 MLPH MLST8 MMAB MMP10 MMP24OS MNS1 MORC3 MORF4L2 MOSPD3 MPC2 MPG MPHOSPH8 MPST MPV17 MRFAP1L1 MRPL10 MRPL11 MRPL12 MRPL14 MRPL15 MRPL16 MRPL18 MRPL20 MRPL21 MRPL22 MRPL23 MRPL27 MRPL28 MRPL32 MRPL34 MRPL35 MRPL36 MRPL37 MRPL4 MRPL40 MRPL41 MRPL46 MRPL48 MRPL51 MRPL52 MRPL54 MRPL55 MRPL9 MRPS11 MRPS12 MRPS15 MRPS16 MRPS17 MRPS18A MRPS18C MRPS2 MRPS21 MRPS22 MRPS23 MRPS25 MRPS28 MRPS30 MRPS33 MRPS34 MRPS7 MRRF MRTFB MRTO4 MS4A8 MSH3 MSL1 MSLN MSMB MSMO1 MSRB2 MT-ATP6 MT-CO1 MT-CO2 MT-CO3 MT-CYB MT-ND1 MT-ND2 MT-ND4 MT-ND6 MT1X MTA1 MTCH2 MTHFD2L MTLN MTREX MTURN MTX1 MUC13 MUC15 MUC16 MUC5B MVB12A MVK MX1 MXD1 MXD4 MXI1 MYC MYCBP MYDGF MYG1 MYL6B MYO1B MYO5C MYO6 MZT2A MZT2B N4BP2L2 NAA10 NAA20 NAA38 NAA50 NABP1 NACA NAPA NAPRT NAXE NBDY NBEA NBL1 NBR1 NCBP2AS2 NCK1 NCOA3 NDEL1 NDRG1 NDUFA10 NDUFA11 NDUFA12 NDUFA13 NDUFA2 NDUFA6 NDUFA7 NDUFA8 NDUFA9 NDUFAB1 NDUFAF2 NDUFAF4 NDUFAF8 NDUFB10 NDUFB11 NDUFB2 NDUFB3 NDUFB4 NDUFB5 NDUFB6 NDUFB7 NDUFB8 NDUFB9 NDUFC2 NDUFS2 NDUFS3 NDUFS4 NDUFS5 NDUFS6 NDUFS7 NDUFS8 NDUFV1 NDUFV2 NDUFV3 NEBL NECTIN2 NECTIN4 NEDD8 NEK1 NEK10 NEK11 NEK5 NEMF NENF NF1 NFE2L1 NFIA NFIB NFKBIZ NFX1 NGRN NHERF1 NHP2 NIBAN2 NIN NIPBL NIPSNAP2 NIT2 NKAP NKTR NME1 NME2 NME3 NME4 NME5 NME7 NMRAL1 NOA1 NOB1 NOP10 NOP16 NOP53 NOSIP NPHP1 NPM1 NPM3 NQO1 NQO2 NR1D1 NR1D2 NR4A1 NSD3 NSFL1C NT5C NT5C3B NTS NUB1 NUBP2 NUCB2 NUDT1 NUDT14 NUDT2 NUDT3 NUDT4 NUDT4B NUDT8 NUFIP2 NUMB NUPR1 NWD1 NXT1 OAF OAT OCIAD2 OCLN ODAD2 ODAD4 ODC1 ODF2L OGA OLA1 OMA1 OPTN ORMDL3 OSBPL6 OSER1 OST4 OSTF1 OTUD4 OVOL1 OXA1L P4HA1 P4HA2 PA2G4 PABPC3 PABPC4 PABPN1 PACRG PACSIN3 PAF1 PAFAH1B3 PAICS PAM PARD6B PARK7 PARP14 PARP9 PARVA PATJ PAWR PAXX PBRM1 PBX1 PCBD1 PCBP2 PCCB PCM1 PCMTD1 PCNA PCP4L1 PDCD2 PDCD4 PDCD5 PDCD6IP PDE4DIP PDHA1 PDIA4 PDLIM2 PDS5B PDXDC1 PDXK PDZK1IP1 PEA15 PEDS1 PELI1 PERP PEX16 PEX39 PFDN4 PFN1 PGAM1 PGD PGK1 PGLS PGM2L1 PGP PGRMC2 PHB1 PHB2 PHF20 PHF3 PHGDH PHIP PHLDA1 PHLDA2 PHLDA3 PHPT1 PHTF1 PHYHD1 PI3 PIAS1 PIAS3 PIBF1 PIERCE1 PIGP PIGR PIH1D2 PIK3C2A PIK3R1 PILRB PIM1 PIP PIR PITPNA PITX1 PJA2 PKM PKP1 PKP3 PKP4 PLA2G10 PLA2G12A PLAU PLAUR PLCB4 PLD3 PLEC PLEKHA4 PLEKHF2 PLEKHG7 PLEKHJ1 PLLP PLP2 PLPP2 PLS1 PLS3 PLTP PMAIP1 PMF1 PMPCA PMPCB PMVK PNISR PNKD PNN PNPLA2 PNPLA8 POLD2 POLD4 POLDIP2 POLE3 POLE4 POLK POLR1C POLR1D POLR2F POLR2G POLR2J3 POLR2L POMP POP5 POP7 POR PPA1 PPA2 PPCS PPDPF PPFIA1 PPIA PPID PPIF PPIH PPIL3 PPIL4 PPIL6 PPL PPM1A PPM1B PPP1CA PPP1CC PPP1R12B PPP1R13L PPP1R14B PPP1R15A PPP1R42 PPP2R5E PPP4C PPTC7 PQBP1 PRADC1 PRDM2 PRDX1 PRDX2 PRDX3 PRDX6 PRELID1 PRELID3B PREPL PRKAR1A PRKDC PRMT1 PROM1 PRR4 PRRC2B PRRC2C PRRG4 PRSS12 PRSS22 PRSS23 PRXL2A PSCA PSD3 PSMA1 PSMA2 PSMA3 PSMA7 PSMB1 PSMB2 PSMB3 PSMB5 PSMB6 PSMB7 PSMC2 PSMC3 PSMC5 PSMD11 PSMD13 PSMD2 PSMD4 PSMD6 PSMD8 PSMD9 PSME2 PSMG1 PSMG2 PSMG4 PTDSS1 PTGR1 PTOV1 PTPA PTPMT1 PTPN1 PTPRA PTPRE PTPRZ1 PTRH1 PTRHD1 PTTG1 PUF60 PUM2 PUM3 PURA PWWP2B PXMP2 PYCARD PYM1 QTRT1 RAB10 RAB1B RAB25 RAB31 RAB32 RAB34 RAB38 RAB5IF RAB6A RABGAP1 RABIF RABL2A RABL2B RACK1 RAD50 RALA RALGAPA2 RALY RAMAC RAMP1 RAN RANBP1 RANBP2 RAP1B RAP2B RARRES1 RASD1 RASSF6 RASSF9 RB1CC1 RBCK1 RBIS RBL2 RBM25 RBM27 RBM3 RBM38 RBM5 RBM6 RBP1 RBX1 REPIN1 RER1 REST REV3L REX1BD RFK RFX3 RGCC RGS12 RGS22 RHEB RHOBTB3 RHOC RHOD RHOG RIBC1 RIBC2 RIMS1 RIT1 RLIM RMDN1 RMDN3 RNASEH2B RNASEH2C RNF126 RNF138 RNF144B RNF181 RNF19A RNF20 RNF213 RNF24 RNF39 RNF6 RNF7 RNH1 RNPS1 ROCK1 ROCK2 ROGDI ROPN1L RP1 RPGR RPGRIP1L RPL10 RPL10A RPL11 RPL12 RPL13 RPL13A RPL14 RPL15 RPL17 RPL18 RPL18A RPL19 RPL21 RPL22 RPL23A RPL24 RPL26 RPL26L1 RPL27 RPL28 RPL29 RPL3 RPL30 RPL32 RPL35 RPL36 RPL36A RPL36AL RPL38 RPL39L RPL41 RPL6 RPL7 RPL7A RPL8 RPL9 RPLP0 RPLP2 RPP21 RPP25L RPRD2 RPS10 RPS12 RPS13 RPS14 RPS15 RPS15A RPS16 RPS17 RPS18 RPS19 RPS19BP1 RPS2 RPS21 RPS23 RPS26 RPS27 RPS27A RPS28 RPS3 RPS4Y1 RPS5 RPS6KB1 RPS6KB2 RPS7 RPS9 RPSA RPSA2 RRAGC RRM1 RSBN1 RSF1 RSL24D1 RSPH1 RSPH3 RSPH4A RSRP1 RTF2 RTL8A RTN4 RTRAF RUFY3 RWDD1 RXYLT1 S100A10 S100A11 S100A14 S100A16 S100A2 S100A4 S100A6 S100A8 S100A9 SAE1 SAMHD1 SANBR SAP18 SATB1 SAV1 SAXO2 SCAF11 SCAMP1 SCAND1 SCCPDH SCGB1A1 SCGB2A1 SDC1 SDC4 SDCBP2 SDHA SDHB SDHD SDR16C5 SEC11A SEC16A SEC22B SEC23B SEC23IP SEC31A SEC61B SEC63 SECISBP2L SEL1L3 SELENOF SELENOH SELENOK SELENOM SELENOP SELENOS SELENOT SELENOW SEM1 SEMA3C SENP6 SEPHS2 SERINC2 SERPINB1 SERPINB13 SERPINB4 SERPINB5 SERPINF1 SERPING1 SERTAD4 SETD2 SETD3 SETD5 SETX SF3B1 SF3B6 SFN SFSWAP SGK1 SGPL1 SGSM3 SH3BGRL2 SH3BGRL3 SH3D19 SH3GL1 SH3YL1 SHMT2 SHROOM3 SIN3A SINHCAF SIRT7 SIVA1 SIX1 SKA2 SKIL SLBP SLC11A2 SLC12A2 SLC16A3 SLC20A2 SLC22A4 SLC25A1 SLC25A25 SLC25A29 SLC25A3 SLC25A33 SLC25A39 SLC25A5 SLC25A6 SLC26A2 SLC27A2 SLC2A1 SLC2A4RG SLC30A5 SLC31A1 SLC34A2 SLC35A3 SLC35B3 SLC3A2 SLC41A3 SLC44A1 SLC44A4 SLC4A4 SLC5A8 SLC66A2 SLC67A1 SLC7A2 SLFN13 SLFN5 SLIRP SLX9 SMAGP SMAP2 SMARCA1 SMARCA2 SMARCA5 SMARCB1 SMC2 SMC4 SMC5 SMCHD1 SMCO4 SMG1 SMIM10L1 SMIM12 SMIM14 SMIM26 SMIM30 SMIM31 SMN2 SMS SNAP23 SNAPC1 SNCA SNF8 SNRNP25 SNRNP40 SNRPA SNRPB SNRPD1 SNRPD2 SNRPD3 SNRPE SNRPF SNRPG SNTN SNU13 SNX14 SNX9 SOAT1 SOCS3 SOD1 SORBS2 SORBS3 SORL1 SOX15 SOX9 SP100 SPA17 SPAG1 SPAG16 SPAG17 SPAG6 SPAG7 SPARCL1 SPART SPATA17 SPATA18 SPATA6 SPDEF SPEF2 SPEN SPG11 SPIDR SPINK5 SPINT1 SPMIP6 SPR SPRING1 SPSB1 SPSB3 SPTBN1 SQOR SQSTM1 SRA1 SRD5A3 SREBF1 SREK1 SRF SRM SRP72 SRSF9 SS18 SS18L2 SSBP1 SSBP3 SSNA1 SSR2 SSU72 ST14 ST3GAL4 ST6GAL1 STAM2 STAP2 STARD10 STAT1 STAT3 STEAP1 STEAP4 STIM2 STING1 STK17A STK17B STK3 STK33 STK38 STK40 STMN1 STMND1 STMP1 STN1 STOML2 STOML3 STOX1 STRBP STUB1 STX16 STX3 STX7 STXBP6 STYXL1 SUB1 SUCLG1 SUCO SUGP2 SULF2 SULT1A1 SULT2B1 SUMO3 SUPT5H SURF1 SURF2 SVBP SYAP1 SYNE1 SYNE2 SYNGR1 SYNJ2BP SYTL1 SYTL2 TACC1 TACSTD2 TADA3 TAF10 TAF9 TALDO1 TAOK1 TAOK3 TAPBPL TAX1BP3 TBL1XR1 TC2N TCEA2 TCEAL3 TCEAL9 TCF4 TCTN3 TEAD1 TECR TEKT1 TEN1 TENT5A TEX264 TEX9 TFF3 TFRC TGIF1 TGM2 TGOLN2 THAP4 THOC2 THOC3 THOC7 THUMPD1 TIA1 TICAM1 TIMM10 TIMM13 TIMM17B TIMM21 TIMM44 TIMM50 TIMM8B TIPARP TIPE1 TJP2 TKT TLCD2 TLE5 TM2D2 TM2D3 TM4SF1 TM9SF2 TMA7 TMC5 TMED3 TMED7 TMEM106C TMEM109 TMEM125 TMEM131 TMEM134 TMEM141 TMEM14A TMEM14C TMEM160 TMEM18 TMEM181 TMEM183A TMEM190 TMEM212 TMEM231 TMEM232 TMEM237 TMEM245 TMEM248 TMEM254 TMEM256 TMEM263 TMEM33 TMEM40 TMEM41A TMEM45A TMEM45B TMEM50B TMEM54 TMEM67 TMEM68 TMF1 TMSB10 TMT1A TNC TNFAIP2 TNFRSF10B TNFRSF12A TNFRSF19 TNFSF10 TNIP2 TNKS2 TNRC6A TNS4 TOLLIP TOM1 TOM1L1 TOMM22 TOMM40 TOMM5 TOP2B TOX3 TP53BP1 TP53I3 TP53INP2 TP53RK TPD52L1 TPGS1 TPGS2 TPI1 TPM2 TPPP3 TPRKB TRABD TRAF4 TRAF7 TRAK1 TRAM1 TRAP1 TRAPPC1 TRAPPC2L TRAPPC3 TRAPPC6A TRIB1 TRIM16 TRIM24 TRIM28 TRIM29 TRIM33 TRIM44 TRIM56 TRIM7 TRIP11 TRIP12 TRIP6 TRIQK TRIR TRMT10C TRMT112 TSC22D3 TSGA10 TSLP TSPAN14 TSPAN19 TSPAN31 TSPAN6 TSPAN8 TSPO TSPYL1 TSSC4 TTC14 TTC17 TTC29 TTC3 TUBA1A TUBA1B TUBA1C TUBA4A TUBA4B TUBB TUBG1 TUFM TUT4 TUT7 TWF2 TXN TXN2 TXNDC15 TXNDC17 TXNIP TXNL1 TXNL4A TXNRD1 TZMP1 UACA UBA52 UBALD1 UBC UBD UBE2B UBE2D1 UBE2D2 UBE2I UBE2L6 UBE2M UBE2Q1 UBE2S UBLCP1 UBR5 UBTD1 UBTF UBXN1 UBXN10 UBXN11 UCHL3 UFD1 UPK1B UQCC2 UQCC5 UQCR10 UQCR11 UQCRC1 UQCRC2 UQCRFS1 UQCRH UQCRHL UQCRQ URM1 UROD UROS USO1 USP33 USP34 USP4 USP47 USP8 USP9X UTP11 UTP14C UTRN UXT VAMP5 VASP VDAC1 VDAC2 VEGFA VEZF1 VILL VIM VMO1 VPS13A VPS13C VPS13D VPS28 VPS29 VPS35 VPS37B VPS51 VSIG2 VSNL1 VWA3A VWA3B VWA5A WARS1 WASF2 WASHC3 WBP1L WDR13 WDR18 WDR45 WDR49 WDR6 WDR83OS WEE1 WIPI1 WLS WNK1 WNT7B WWTR1 XAF1 XBP1 XIAP XPA XPC XPR1 XRN1 XRRA1 XTBD1 YBEY YBX1 YDJC YIPF6 YLPM1 YTHDC1 YWHAQ ZBBX ZBTB38 ZBTB4 ZBTB43 ZBTB44 ZC2HC1A ZC3H11A ZC3H13 ZC3H14 ZC3H6 ZC3H7A ZCCHC8 ZDHHC12 ZDHHC13 ZDHHC24 ZDHHC3 ZFC3H1 ZFHX3 ZFP36 ZFR ZFYVE16 ZFYVE21 ZKSCAN1 ZMPSTE24 ZMYM2 ZMYND11 ZMYND8 ZNF106 ZNF148 ZNF292 ZNF33A ZNF33B ZNF385A ZNF440 ZNF451 ZNF511 ZNF518A ZNF524 ZNF580 ZNF581 ZNF593 ZNF609 ZNF638 ZNF652 ZNF664 ZNF706 ZNF91 ZNG1A ZNHIT6 ZNRF1 ZPR1 ZYX
